Paper: PMC9123687
Source: Rummagene, which extracts columns of genes from supplementary tables. Genes are given as human symbols even where the study used another organism, and not in the table's order.

Column: 13148_2022_1284_MOESM2_ESM.docx-1-Gene
Caption: two ongoing birth cohorts: Shanghai Birth Cohort (SBC) and Shanghai Sleep Birth Cohort (SSBC) [**2**]  Additional file 2: Table S1. Comparison of the maternal and offspring’s characteristics between the included and excluded participants; Table S2. The maternal sleep midpoint-associated DMPs in cord blood in the SSBC sample; Table S3. The sex difference of the association between each maternal sleep parameter and each offspring’s adiposity indicator at 2 years old in total sample; Table S4. The sensitivity analysis of the association between each maternal sleep parameter and each offspring’s adiposity indicator at 2 years old in total sample. Table S5. The association between the maternal sleep parameters during late pregnancy and the offspring adiposity indicators at 2 years old in the total sample after multiple imputation; Table S6. The sex-specific association between each maternal sleep parameter and the offspring adiposity indicators at 2 years old in total sample after multiple imputation; Table S7 The sensitivity analysis of the association between each maternal sleep parameter and the offspring adiposity indicators at 2 years old in total sample after imputation. Figure S1. Flowchart of the participants
Genes (34): ABHD8 CADM1 CD247 CDKN1B CFAP46 CHDH CIPC DDX20 DUSP1 EME1 EN2 FKBP3 GFI1 HMGN3 KPNA2 KRIT1 LY6G5C MARCHF9 NIFK NLK NPC2 PLEKHG3 PRDM6 RHBDL3 RND1 SLC29A1 SPTSSA SRSF3 TRAPPC11 TUBB UBTF UPF3A VSX2 ZNF268
